Paper: PMC12738347
Gene lists read by software from the paper's tables and supplementary files (Rummagene). Names were converted to human gene symbols, whatever the organism studied; row order is not kept.

Column: fphar-16-1657966.nxml-TABLE_1-Gene
Genes (6): IL6, FAS, MTTP, ACOX1, APOB, CD36
